Paper: PMC9986671 (part 17 of 57)
Source: Rummagene, which extracts columns of genes from supplementary tables. Genes are given as human symbols even where the study used another organism, and not in the table's order.

Column: 41598_2023_30892_MOESM3_ESM.xlsx-GSE5281-Unnamed_1022
Caption: infection (Fig. 1a and Supplementary 1). Pathway Analysis of upregulated genes showed AGE-RAGE and p5**3**  Supplementary Information 3
Genes (14): APC CCDC85C CD2BP2 DDX28 HDLBP MAK16 NUDT19 PHPT1 PRDX6 PRR13 RNASEH2B SLC2A1 TOMM34 TSLIG3B

Column: 41598_2023_30892_MOESM3_ESM.xlsx-GSE5281-Unnamed_1023
Caption: infection (Fig. 1a and Supplementary 1). Pathway Analysis of upregulated genes showed AGE-RAGE and p5**3**  Supplementary Information 3
Genes (12): CCDC174 CCDC85B CGRRF1 CXXC1 ELAVL1 GPN3 IMPDH2 NUCKS1 NUDT18 RBM48 RPN2 TTPAL

Column: 41598_2023_30892_MOESM3_ESM.xlsx-GSE5281-Unnamed_1024
Caption: infection (Fig. 1a and Supplementary 1). Pathway Analysis of upregulated genes showed AGE-RAGE and p5**3**  Supplementary Information 3
Genes (14): ARID4B ASB3 EIF4H ESF1 GPR137C MVK PPM1K RNASEH2A RPN1 SLC2A8 TMEM135 TMEM87B ZNF444 ZNF554

Column: 41598_2023_30892_MOESM3_ESM.xlsx-GSE5281-Unnamed_1025
Caption: infection (Fig. 1a and Supplementary 1). Pathway Analysis of upregulated genes showed AGE-RAGE and p5**3**  Supplementary Information 3
Genes (13): CNPY2 DDX27 DNAJC30 IGF2BP2 MAD1L1 MBTPS2 PEF1 SENP6 SLC6A6 SUPT4H1 TOMM20 VPS26B ZBTB41

Column: 41598_2023_30892_MOESM3_ESM.xlsx-GSE5281-Unnamed_1026
Caption: infection (Fig. 1a and Supplementary 1). Pathway Analysis of upregulated genes showed AGE-RAGE and p5**3**  Supplementary Information 3
Genes (14): ATP5PF CNPY3 DCTN2 HBP1 MAZ NOTCH3 NUP37 PCDH1 PRDX5 RHEBL1 TMEM138 TOMM22 ZBTB40 ZC3H7B

Column: 41598_2023_30892_MOESM3_ESM.xlsx-GSE5281-Unnamed_1027
Caption: infection (Fig. 1a and Supplementary 1). Pathway Analysis of upregulated genes showed AGE-RAGE and p5**3**  Supplementary Information 3
Genes (13): CHCHD5 CUL7 DDX25 EIF4B FAM185A FTO PIK3R1 PNPO TCF25 TRMT61B UBFD1 USP30 ZNF174

Column: 41598_2023_30892_MOESM3_ESM.xlsx-GSE5281-Unnamed_1028
Caption: infection (Fig. 1a and Supplementary 1). Pathway Analysis of upregulated genes showed AGE-RAGE and p5**3**  Supplementary Information 3
Genes (14): CDC37L1 CHCHD2 CLTC CUL3 DCTN4 ELMO2 HNRNPA0 KRCC1 PCDH12 PLCG1 POLK PWP1 RPL32 TXNDC9

Column: 41598_2023_30892_MOESM3_ESM.xlsx-GSE5281-Unnamed_1029
Caption: infection (Fig. 1a and Supplementary 1). Pathway Analysis of upregulated genes showed AGE-RAGE and p5**3**  Supplementary Information 3
Genes (13): ADK ANKRD11 BCL2L13 BOD1L1 GOLGA2 HNRNPA3 KIAA0319L PNKP RELL1 RPL31 SAP18 SCYL1 ZMPSTE24

Column: 41598_2023_30892_MOESM3_ESM.xlsx-GSE5281-Unnamed_1030
Caption: infection (Fig. 1a and Supplementary 1). Pathway Analysis of upregulated genes showed AGE-RAGE and p5**3**  Supplementary Information 3
Genes (14): APH1A BRAP CHCHD7 CREM CUL1 DCTN3 DNAJC27 FEM1B GOLGA4 LRRC8A TMEM186 TPGS1 USP47 ZNF668

Column: 41598_2023_30892_MOESM3_ESM.xlsx-GSE5281-Unnamed_1031
Caption: infection (Fig. 1a and Supplementary 1). Pathway Analysis of upregulated genes showed AGE-RAGE and p5**3**  Supplementary Information 3
Genes (14): AK3 ATP9B CDC5L CDK19 CHAC2 CHCHD1 CSTF2T DCAF7 DESI2 E4F1 GMPS TGOLN2 TMEM129 TRIM8

Column: 41598_2023_30892_MOESM3_ESM.xlsx-GSE5281-Unnamed_1032
Caption: infection (Fig. 1a and Supplementary 1). Pathway Analysis of upregulated genes showed AGE-RAGE and p5**3**  Supplementary Information 3
Genes (14): ABITRAM DNAJC19 EXOG FZD2 HMGCR ING5 ITPR2 KIFAP3 RPL6 SEC23B SENP2 SNX3 TMEM14B ZBTB17

Column: 41598_2023_30892_MOESM3_ESM.xlsx-GSE5281-Unnamed_1033
Caption: infection (Fig. 1a and Supplementary 1). Pathway Analysis of upregulated genes showed AGE-RAGE and p5**3**  Supplementary Information 3
Genes (13): AAMP AGFG2 ANXA6 ARID1B CLCN3 DNAJC12 RTTN SIVA1 SNX1 SPATA2 TBX6 TIA1 TSC1

Column: 41598_2023_30892_MOESM3_ESM.xlsx-GSE5281-Unnamed_1034
Caption: infection (Fig. 1a and Supplementary 1). Pathway Analysis of upregulated genes showed AGE-RAGE and p5**3**  Supplementary Information 3
Genes (14): BEND6 BRPF3 DHX33 GTF2E1 HNRNPAB JUNB NRF1 OXSM PREPL RAB40B RIOK2 TBCC TGFBR1 TMEM192

Column: 41598_2023_30892_MOESM3_ESM.xlsx-GSE5281-Unnamed_1035
Caption: infection (Fig. 1a and Supplementary 1). Pathway Analysis of upregulated genes showed AGE-RAGE and p5**3**  Supplementary Information 3
Genes (14): B3GALT6 CMC2 DHX34 DNAJC30 EARS2 GTF2E2 LIN7C MAD2L1BP MYO19 NDUFA7 POGLUT2 RIOK1 TBCB TRNP1

Column: 41598_2023_30892_MOESM3_ESM.xlsx-GSE5281-Unnamed_1036
Caption: infection (Fig. 1a and Supplementary 1). Pathway Analysis of upregulated genes showed AGE-RAGE and p5**3**  Supplementary Information 3
Genes (14): AP3S1 BFAR BMS1 GPR137C IER2 ITGB1BP1 LARS1 MRPS18C NAGK NDUFA5 PHF21A SPATA7 TMEM138 ZBTB11

Column: 41598_2023_30892_MOESM3_ESM.xlsx-GSE5281-Unnamed_1037
Caption: infection (Fig. 1a and Supplementary 1). Pathway Analysis of upregulated genes showed AGE-RAGE and p5**3**  Supplementary Information 3
Genes (12): CFAP20 CORO1C DNAJC14 EEF2 EIF3K HMBOX1 ISY1-RAB43 MMAB NDC1 NXN PCBP1 RPL7L1

Column: 41598_2023_30892_MOESM3_ESM.xlsx-GSE5281-Unnamed_1038
Caption: infection (Fig. 1a and Supplementary 1). Pathway Analysis of upregulated genes showed AGE-RAGE and p5**3**  Supplementary Information 3
Genes (13): BAG5 CYLD DLG1 DOP1A EIF3J ERI2 ISCU NICN1 PON2 TAF13 ZC3H10 ZC3HC1 ZNF165

Column: 41598_2023_30892_MOESM3_ESM.xlsx-GSE5281-Unnamed_1039
Caption: infection (Fig. 1a and Supplementary 1). Pathway Analysis of upregulated genes showed AGE-RAGE and p5**3**  Supplementary Information 3
Genes (14): ACOT8 ATXN10 COX7A2L DHX36 DNAJC27 EIF1AD FER FHIP1B FOXJ3 KLC2 NUDC TAF10 TFCP2 TOB1

Column: 41598_2023_30892_MOESM3_ESM.xlsx-GSE5281-Unnamed_1040
Caption: infection (Fig. 1a and Supplementary 1). Pathway Analysis of upregulated genes showed AGE-RAGE and p5**3**  Supplementary Information 3
Genes (13): BAG3 DHX37 DLG2 GPR180 HNRNPDL LYSMD1 PIH1D1 SDCBP SSR4 STRN3 TMEM17 U2SURP VDAC3

Column: 41598_2023_30892_MOESM3_ESM.xlsx-GSE5281-Unnamed_1041
Caption: infection (Fig. 1a and Supplementary 1). Pathway Analysis of upregulated genes showed AGE-RAGE and p5**3**  Supplementary Information 3
Genes (14): AEN DHX38 EIF3D G3BP1 GGCX HBP1 IRGQ MED8 MINDY1 PRC1 PSAP TBCE TMEM128 TTLL12

Column: 41598_2023_30892_MOESM3_ESM.xlsx-GSE5281-Unnamed_1042
Caption: infection (Fig. 1a and Supplementary 1). Pathway Analysis of upregulated genes showed AGE-RAGE and p5**3**  Supplementary Information 3
Genes (13): ANKHD1-EIF4EBP3 ATP6V1H BRMS1L CBLL1 EIF3A EIF4EBP1 GRSF1 ROMO1 SKIL SLC25A32 TMEM11 ZNF138 ZNF701

Column: 41598_2023_30892_MOESM3_ESM.xlsx-GSE5281-Unnamed_1043
Caption: infection (Fig. 1a and Supplementary 1). Pathway Analysis of upregulated genes showed AGE-RAGE and p5**3**  Supplementary Information 3
Genes (14): EIF3B FAM131A G3BP2 LSG1 MED6 NFKBIB REPS1 SERPINI1 SYMPK TUBGCP5 UQCC5 VIPAS39 WDTC1 ZC3H15

Column: 41598_2023_30892_MOESM3_ESM.xlsx-GSE5281-Unnamed_1044
Caption: infection (Fig. 1a and Supplementary 1). Pathway Analysis of upregulated genes showed AGE-RAGE and p5**3**  Supplementary Information 3
Genes (14): ANKRD28 BRIX1 CDK13 CMTM7 DNAJC19 LDLRAD3 MGST3 P4HB PIN1 RBM12 RBM42 RNF123 RNF166 SCYL3

Column: 41598_2023_30892_MOESM3_ESM.xlsx-GSE5281-Unnamed_1045
Caption: infection (Fig. 1a and Supplementary 1). Pathway Analysis of upregulated genes showed AGE-RAGE and p5**3**  Supplementary Information 3
Genes (13): BIN3 CEP43 DOCK4 HSPA9 LSM5 NUDT5 OGG1 R3HDM1 SEC31A SLC25A36 SMIM7 SPEN ZNF420

Column: 41598_2023_30892_MOESM3_ESM.xlsx-GSE5281-Unnamed_1046
Caption: infection (Fig. 1a and Supplementary 1). Pathway Analysis of upregulated genes showed AGE-RAGE and p5**3**  Supplementary Information 3
Genes (13): ACBD6 AHCYL1 BANP CCDC102B CCDC174 CLTA DOCK9 FUS MDM4 RWDD1 XRCC4 YME1L1 ZNF593

Column: 41598_2023_30892_MOESM3_ESM.xlsx-GSE5281-Unnamed_1047
Caption: infection (Fig. 1a and Supplementary 1). Pathway Analysis of upregulated genes showed AGE-RAGE and p5**3**  Supplementary Information 3
Genes (14): ACBD5 CFAP210 CTDSPL2 HERC4 HPS4 ING1 MOB1A RPL29 SF3B3 TMEM41A TUBGCP3 USP25 XRCC5 ZWINT

Column: 41598_2023_30892_MOESM3_ESM.xlsx-GSE5281-Unnamed_1048
Caption: infection (Fig. 1a and Supplementary 1). Pathway Analysis of upregulated genes showed AGE-RAGE and p5**3**  Supplementary Information 3
Genes (12): ALG10B CCNI CMTM3 CTDP1 DNAJC11 ELAVL1 HERC1 LSM7 RB1 UBAC2 XRCC2 ZNF655

Column: 41598_2023_30892_MOESM3_ESM.xlsx-GSE5281-Unnamed_1049
Caption: infection (Fig. 1a and Supplementary 1). Pathway Analysis of upregulated genes showed AGE-RAGE and p5**3**  Supplementary Information 3
Genes (14): ARPC4 CDK6 EAF1 NFE2L1 RPL10 RPL3 SGTB SLC38A12 SNRPD1 STAG1 TBCC TMEM41B TRIM4 UBA52

Column: 41598_2023_30892_MOESM3_ESM.xlsx-GSE5281-Unnamed_1050
Caption: infection (Fig. 1a and Supplementary 1). Pathway Analysis of upregulated genes showed AGE-RAGE and p5**3**  Supplementary Information 3
Genes (14): ATM BFAR CCNH HPS5 ID2 MAML1 MAPKAP1 PIEZO1 POLL RPL11 SLC25A3 TRIM5 YEATS2 ZFC3H1

Column: 41598_2023_30892_MOESM3_ESM.xlsx-GSE5281-Unnamed_1051
Caption: infection (Fig. 1a and Supplementary 1). Pathway Analysis of upregulated genes showed AGE-RAGE and p5**3**  Supplementary Information 3
Genes (14): CDK5 CELF1 EIF4A3 ENSA EPC1 INTS4 MOB4 NFKBIA NOLC1 RPL31 SCYL2 TIMM13 TMCC1 USP28

Column: 41598_2023_30892_MOESM3_ESM.xlsx-GSE5281-Unnamed_1052
Caption: infection (Fig. 1a and Supplementary 1). Pathway Analysis of upregulated genes showed AGE-RAGE and p5**3**  Supplementary Information 3
Genes (14): ANXA6 ATRAID CREB3L2 FER H1-2 ID3 NACA PIKFYVE PRDX5 RCAN2 SNRPD3 THUMPD3 TIMM10 TRMT11

Column: 41598_2023_30892_MOESM3_ESM.xlsx-GSE5281-Unnamed_1053
Caption: infection (Fig. 1a and Supplementary 1). Pathway Analysis of upregulated genes showed AGE-RAGE and p5**3**  Supplementary Information 3
Genes (14): ALG8 CC2D1A GNPDA2 INTS9 MAFG NGRN POLG PPP4C RTTN TIGD3 TM9SF4 TMEM116 ZDHHC6 ZNF416

Column: 41598_2023_30892_MOESM3_ESM.xlsx-GSE5281-Unnamed_1054
Caption: infection (Fig. 1a and Supplementary 1). Pathway Analysis of upregulated genes showed AGE-RAGE and p5**3**  Supplementary Information 3
Genes (14): CCNC CTPS1 CUTC DUS4L INTS12 KIAA0319L MRPL3 NUDC RNF138 SMARCC2 SSBP2 TADA3 TBCE ZNF414

Column: 41598_2023_30892_MOESM3_ESM.xlsx-GSE5281-Unnamed_1055
Caption: infection (Fig. 1a and Supplementary 1). Pathway Analysis of upregulated genes showed AGE-RAGE and p5**3**  Supplementary Information 3
Genes (13): CDS2 CIRBP CLASRP CNTROB EARS2 GCC2 MRPL2 MTHFR RPL14 SENP2 SRXN1 SSR4 USPL1

Column: 41598_2023_30892_MOESM3_ESM.xlsx-GSE5281-Unnamed_1056
Caption: infection (Fig. 1a and Supplementary 1). Pathway Analysis of upregulated genes showed AGE-RAGE and p5**3**  Supplementary Information 3
Genes (12): ACBD3 ACO2 ATP5IF1 CYB5D2 DUSP14 GPAA1 ISY1-RAB43 LUC7L2 MRPL1 MRS2 SC5D THAP10

Column: 41598_2023_30892_MOESM3_ESM.xlsx-GSE5281-Unnamed_1057
Caption: infection (Fig. 1a and Supplementary 1). Pathway Analysis of upregulated genes showed AGE-RAGE and p5**3**  Supplementary Information 3
Genes (13): AEN BRD9 CCAR2 CCDC126 FIBP GRSF1 HBS1L MIPEP MRPL9 POLDIP3 SCPEP1 TALDO1 TSPYL2

Column: 41598_2023_30892_MOESM3_ESM.xlsx-GSE5281-Unnamed_1058
Caption: infection (Fig. 1a and Supplementary 1). Pathway Analysis of upregulated genes showed AGE-RAGE and p5**3**  Supplementary Information 3
Genes (13): ACOT9 ASAH2B BRCA1 BRD8 CCAR1 ISY1 MFSD11 NUDT16L1 RGS16 SCYL3 SIN3A SPG11 TRAM1

Column: 41598_2023_30892_MOESM3_ESM.xlsx-GSE5281-Unnamed_1059
Caption: infection (Fig. 1a and Supplementary 1). Pathway Analysis of upregulated genes showed AGE-RAGE and p5**3**  Supplementary Information 3
Genes (13): AATF CLIC4 CYB5D1 DGCR2 DOCK4 EEF1AKMT2 NPLOC4 NUMA1 PPA1 RPL18 U2AF1L4 ZNF165 ZNF597

Column: 41598_2023_30892_MOESM3_ESM.xlsx-GSE5281-Unnamed_1060
Caption: infection (Fig. 1a and Supplementary 1). Pathway Analysis of upregulated genes showed AGE-RAGE and p5**3**  Supplementary Information 3
Genes (11): AKAP8L DAZAP1 GMDS HSP90AA1 KCTD13 MECR N4BP2L2 SERPINI1 SF3B1 TSEN15 ZDHHC4

Column: 41598_2023_30892_MOESM3_ESM.xlsx-GSE5281-Unnamed_1061
Caption: infection (Fig. 1a and Supplementary 1). Pathway Analysis of upregulated genes showed AGE-RAGE and p5**3**  Supplementary Information 3
Genes (13): ARV1 CDK13 CTDSPL2 FASTKD2 KCTD12 PDE6D PPP1R12A RNF130 SF3B5 TASOR2 UNC13A UXT ZNF526

Column: 41598_2023_30892_MOESM3_ESM.xlsx-GSE5281-Unnamed_1062
Caption: infection (Fig. 1a and Supplementary 1). Pathway Analysis of upregulated genes showed AGE-RAGE and p5**3**  Supplementary Information 3
Genes (13): CCNL1 CLASP2 CPEB4 DNMT3B FAM76A HILPDA POLB POLR1H RPL19 SPTLC2 TMEM160 VBP1 WSB1

Column: 41598_2023_30892_MOESM3_ESM.xlsx-GSE5281-Unnamed_1063
Caption: infection (Fig. 1a and Supplementary 1). Pathway Analysis of upregulated genes showed AGE-RAGE and p5**3**  Supplementary Information 3
Genes (12): ARNT CCDC82 EXO5 GATD1 HINT1 HSPA14 NHLRC3 PTCD3 SEC62 SENP6 SF3A3 ZNF134

Column: 41598_2023_30892_MOESM3_ESM.xlsx-GSE5281-Unnamed_1064
Caption: infection (Fig. 1a and Supplementary 1). Pathway Analysis of upregulated genes showed AGE-RAGE and p5**3**  Supplementary Information 3
Genes (13): ANKHD1-EIF4EBP3 AUH CCDC83 HSPA13 IMP3 PGPEP1 PTCD2 RSRC1 SNAP29 TMEM101 TRMT1 VEZF1 ZNF133

Column: 41598_2023_30892_MOESM3_ESM.xlsx-GSE5281-Unnamed_1065
Caption: infection (Fig. 1a and Supplementary 1). Pathway Analysis of upregulated genes showed AGE-RAGE and p5**3**  Supplementary Information 3
Genes (13): ACTR3 ARIH1 CLTC DHX40 GPX4 GTF2H1 IFT80 NDUFC1 NUMBL OTULINL WTAP ZC3H7B ZMYM4

Column: 41598_2023_30892_MOESM3_ESM.xlsx-GSE5281-Unnamed_1066
Caption: infection (Fig. 1a and Supplementary 1). Pathway Analysis of upregulated genes showed AGE-RAGE and p5**3**  Supplementary Information 3
Genes (13): CD2BP2 DNMT3A EPAS1 LCA5 POLK RAD23A SMIM14 SOX12 SRP54 TFE3 TMEM165 TTC9C UTP14A

Column: 41598_2023_30892_MOESM3_ESM.xlsx-GSE5281-Unnamed_1067
Caption: infection (Fig. 1a and Supplementary 1). Pathway Analysis of upregulated genes showed AGE-RAGE and p5**3**  Supplementary Information 3
Genes (11): ADO ARID3B EIF5B FBF1 GTF2H3 MED6 NCOA2 POLH RAD23B TUBG1 ZFP91

Column: 41598_2023_30892_MOESM3_ESM.xlsx-GSE5281-Unnamed_1068
Caption: infection (Fig. 1a and Supplementary 1). Pathway Analysis of upregulated genes showed AGE-RAGE and p5**3**  Supplementary Information 3
Genes (13): BIN3 BLCAP CDKN2AIP GET3 HSPE1 PATL1 PIK3C3 POLG SMIM13 TAGLN2 TMEM186 UCHL3 VMA22

Column: 41598_2023_30892_MOESM3_ESM.xlsx-GSE5281-Unnamed_1069
Caption: infection (Fig. 1a and Supplementary 1). Pathway Analysis of upregulated genes showed AGE-RAGE and p5**3**  Supplementary Information 3
Genes (11): ATF2 ING4 JAGN1 LMAN2 LRPPRC MBTD1 MMADHC PPP1R12B RHOA RPL24 ZFP90

Column: 41598_2023_30892_MOESM3_ESM.xlsx-GSE5281-Unnamed_1070
Caption: infection (Fig. 1a and Supplementary 1). Pathway Analysis of upregulated genes showed AGE-RAGE and p5**3**  Supplementary Information 3
Genes (13): AHSA1 ANO6 ATP5PF BDP1 GLI4 LATS1 MZT1 POP5 PTBP3 RPUSD4 SEC14L1 YME1L1 ZNF107

Column: 41598_2023_30892_MOESM3_ESM.xlsx-GSE5281-Unnamed_1071
Caption: infection (Fig. 1a and Supplementary 1). Pathway Analysis of upregulated genes showed AGE-RAGE and p5**3**  Supplementary Information 3
Genes (13): ADAT2 ALG10B ANKRD54 ATP5PO COMMD6 DSTYK GTF3C2 LUC7L3 RAB27A RBM12B SNAP47 TENT4A TESK2

Column: 41598_2023_30892_MOESM3_ESM.xlsx-GSE5281-Unnamed_1072
Caption: infection (Fig. 1a and Supplementary 1). Pathway Analysis of upregulated genes showed AGE-RAGE and p5**3**  Supplementary Information 3
Genes (13): COMMD4 EIF4E2 F11R FOXRED1 LUC7L2 NDUFB8 OSGEP RIOK1 SC5D SMARCA4 TRMT5 UBA52 WAC

Column: 41598_2023_30892_MOESM3_ESM.xlsx-GSE5281-Unnamed_1073
Caption: infection (Fig. 1a and Supplementary 1). Pathway Analysis of upregulated genes showed AGE-RAGE and p5**3**  Supplementary Information 3
Genes (13): AIMP2 AP3S1 ATP5MG BRD8 MAPT NDUFB5 POLDIP2 RPN1 SFT2D2 SUPT3H SYNGAP1 TRMT6 TSPAN31

Column: 41598_2023_30892_MOESM3_ESM.xlsx-GSE5281-Unnamed_1074
Caption: infection (Fig. 1a and Supplementary 1). Pathway Analysis of upregulated genes showed AGE-RAGE and p5**3**  Supplementary Information 3
Genes (10): CDC42 CTTN LAMTOR2 MAK16 NOLC1 POLDIP3 SOS1 TIGD1 ZMPSTE24 ZNF586

Column: 41598_2023_30892_MOESM3_ESM.xlsx-GSE5281-Unnamed_1075
Caption: infection (Fig. 1a and Supplementary 1). Pathway Analysis of upregulated genes showed AGE-RAGE and p5**3**  Supplementary Information 3
Genes (11): APH1A CALU CXXC1 CYB561 KIF2A PKNOX1 POMP SFT2D1 UQCR10 ZC3H10 ZNF101

Column: 41598_2023_30892_MOESM3_ESM.xlsx-GSE5281-Unnamed_1076
Caption: infection (Fig. 1a and Supplementary 1). Pathway Analysis of upregulated genes showed AGE-RAGE and p5**3**  Supplementary Information 3
Genes (13): CCDC85C ECHDC1 G2E3 GTSE1 HSBP1 KATNB1 LAMTOR5 NFAT5 PPP4C RAD54B STRN3 TGOLN2 ZNF584

Column: 41598_2023_30892_MOESM3_ESM.xlsx-GSE5281-Unnamed_1077
Caption: infection (Fig. 1a and Supplementary 1). Pathway Analysis of upregulated genes showed AGE-RAGE and p5**3**  Supplementary Information 3
Genes (13): ATP5F1B CALR CD46 EIF4H ENDOG MACROD1 NDUFB1 PBLD PTCD3 RIC8B SMARCD2 SSR2 ZNF100

Column: 41598_2023_30892_MOESM3_ESM.xlsx-GSE5281-Unnamed_1078
Caption: infection (Fig. 1a and Supplementary 1). Pathway Analysis of upregulated genes showed AGE-RAGE and p5**3**  Supplementary Information 3
Genes (13): AFTPH CROT DHX33 EIF4B FOXK1 HEATR1 RANBP3 SLC19A1 SMARCAD1 SPEN TSTD2 TTC9C WBP4

Column: 41598_2023_30892_MOESM3_ESM.xlsx-GSE5281-Unnamed_1079
Caption: infection (Fig. 1a and Supplementary 1). Pathway Analysis of upregulated genes showed AGE-RAGE and p5**3**  Supplementary Information 3
Genes (13): CHP1 DERL1 HNRNPA0 HSD17B10 JUND LSG1 MZT1 NUDCD3 POLQ PUS7L REPIN1 TMEM126A ZNF706

Column: 41598_2023_30892_MOESM3_ESM.xlsx-GSE5281-Unnamed_1080
Caption: infection (Fig. 1a and Supplementary 1). Pathway Analysis of upregulated genes showed AGE-RAGE and p5**3**  Supplementary Information 3
Genes (12): AGBL5 AKAP10 AP3M1 FEM1B IBA57 LARS1 NBN PTCD2 RABL3 ZBTB40 ZNF140 ZNF599

Column: 41598_2023_30892_MOESM3_ESM.xlsx-GSE5281-Unnamed_1081
Caption: infection (Fig. 1a and Supplementary 1). Pathway Analysis of upregulated genes showed AGE-RAGE and p5**3**  Supplementary Information 3
Genes (12): AKAP11 CCDC90B CDC37L1 CDC5L DHX35 ERP44 FAR1 NEDD8 RSL1D1 SIVA1 WTAP ZNF566

Column: 41598_2023_30892_MOESM3_ESM.xlsx-GSE5281-Unnamed_1082
Caption: infection (Fig. 1a and Supplementary 1). Pathway Analysis of upregulated genes showed AGE-RAGE and p5**3**  Supplementary Information 3
Genes (12): ATF7 EXOSC4 MIS18BP1 MORN1 PCBP1 PNISR RAB3GAP2 RSBN1L SAP18 ST13 TBX6 ZFC3H1

Column: 41598_2023_30892_MOESM3_ESM.xlsx-GSE5281-Unnamed_1083
Caption: infection (Fig. 1a and Supplementary 1). Pathway Analysis of upregulated genes showed AGE-RAGE and p5**3**  Supplementary Information 3
Genes (13): ARB2A ATP5F1D B9D1 ERMARD HNRNPAB HSPE1 LRRC8A MORN4 PNO1 RBBP7 RPS6 SF3B6 TMEM126B

Column: 41598_2023_30892_MOESM3_ESM.xlsx-GSE5281-Unnamed_1084
Caption: infection (Fig. 1a and Supplementary 1). Pathway Analysis of upregulated genes showed AGE-RAGE and p5**3**  Supplementary Information 3
Genes (13): AIP CNNM2 DCAF10 DHX36 EXOSC9 FAU GPS1 MYO19 NANS RFWD3 SH3YL1 TPRG1L UPF3B

Column: 41598_2023_30892_MOESM3_ESM.xlsx-GSE5281-Unnamed_1085
Caption: infection (Fig. 1a and Supplementary 1). Pathway Analysis of upregulated genes showed AGE-RAGE and p5**3**  Supplementary Information 3
Genes (12): ATF1 ATP9B HDLBP HTATIP2 MCM3AP NUCLEOLIN PCBP2 PRRC2C SCAND1 TIMM13 TRMT6 ZNF500

Column: 41598_2023_30892_MOESM3_ESM.xlsx-GSE5281-Unnamed_1086
Caption: infection (Fig. 1a and Supplementary 1). Pathway Analysis of upregulated genes showed AGE-RAGE and p5**3**  Supplementary Information 3
Genes (12): ARID4B CCT8 ERP29 FNIP1 LAMTOR4 MAD2L1BP NAGK SEC23B SLC4A1AP SREBF1 TIMM10 TSPAN4

Column: 41598_2023_30892_MOESM3_ESM.xlsx-GSE5281-Unnamed_1087
Caption: infection (Fig. 1a and Supplementary 1). Pathway Analysis of upregulated genes showed AGE-RAGE and p5**3**  Supplementary Information 3
Genes (12): ANKRD39 BRAF CNNM3 EIF3K EXOSC3 MTERF2 NHP2 POP4 SURF6 TM9SF3 TMEM141 WASF2

Column: 41598_2023_30892_MOESM3_ESM.xlsx-GSE5281-Unnamed_1088
Caption: infection (Fig. 1a and Supplementary 1). Pathway Analysis of upregulated genes showed AGE-RAGE and p5**3**  Supplementary Information 3
Genes (10): AAMP ANKRD40 EIF3L EXOSC1 FUCA1 GAK HIVEP2 SPAG7 SRP72 TOMM20

Column: 41598_2023_30892_MOESM3_ESM.xlsx-GSE5281-Unnamed_1089
Caption: infection (Fig. 1a and Supplementary 1). Pathway Analysis of upregulated genes showed AGE-RAGE and p5**3**  Supplementary Information 3
Genes (10): BCAP31 CHCHD4 DEPDC7 EIF3J NDUFA9 PHPT1 PRORP RBM12 SEMA4C YEATS4

Column: 41598_2023_30892_MOESM3_ESM.xlsx-GSE5281-Unnamed_1090
Caption: infection (Fig. 1a and Supplementary 1). Pathway Analysis of upregulated genes showed AGE-RAGE and p5**3**  Supplementary Information 3
Genes (12): DMC1 EIF3H GLYR1 LMAN2 MAEA PPP1R14B PTPN11 REL TMEM14A YIPF1 ZBED5 ZNF490

Column: 41598_2023_30892_MOESM3_ESM.xlsx-GSE5281-Unnamed_1091
Caption: infection (Fig. 1a and Supplementary 1). Pathway Analysis of upregulated genes showed AGE-RAGE and p5**3**  Supplementary Information 3
Genes (13): BRD9 CANX CFLAR CHP1 EIF3A ENY2 HBP1 MTERF1 MTMR14 N4BP1 NDUFA7 PDE8A YIPF2

Column: 41598_2023_30892_MOESM3_ESM.xlsx-GSE5281-Unnamed_1092
Caption: infection (Fig. 1a and Supplementary 1). Pathway Analysis of upregulated genes showed AGE-RAGE and p5**3**  Supplementary Information 3
Genes (13): BIVM CDC42BPA CUL5 EIF3B ENDOG FJX1 MED19 NDUFA6 RPL15 SEC31A TMEM14B YIPF3 ZNF138

Column: 41598_2023_30892_MOESM3_ESM.xlsx-GSE5281-Unnamed_1093
Caption: infection (Fig. 1a and Supplementary 1). Pathway Analysis of upregulated genes showed AGE-RAGE and p5**3**  Supplementary Information 3
Genes (12): ANKRD12 ARHGAP5 CPEB3 CTSA DTD1 KLF3 NDUFA5 PAM16 SMARCAL1 TOR3A TSTD2 YIPF4

Column: 41598_2023_30892_MOESM3_ESM.xlsx-GSE5281-Unnamed_1094
Caption: infection (Fig. 1a and Supplementary 1). Pathway Analysis of upregulated genes showed AGE-RAGE and p5**3**  Supplementary Information 3
Genes (13): AK2 ANKRD49 CUL4A DDA1 NUDT2 PNMA1 RAD18 RPA2 SF3A3 SLC25A37 TMEM126A TOMM34 XRCC6

Column: 41598_2023_30892_MOESM3_ESM.xlsx-GSE5281-Unnamed_1095
Caption: infection (Fig. 1a and Supplementary 1). Pathway Analysis of upregulated genes showed AGE-RAGE and p5**3**  Supplementary Information 3
Genes (13): AIP BRD10 ITPR1 MARCKS MED13 MON2 NUDT5 RABL3 RSRC2 SF3A1 XRCC4 ZNF133 ZNF615

Column: 41598_2023_30892_MOESM3_ESM.xlsx-GSE5281-Unnamed_1096
Caption: infection (Fig. 1a and Supplementary 1). Pathway Analysis of upregulated genes showed AGE-RAGE and p5**3**  Supplementary Information 3
Genes (13): ACTB AP2B1 CCM2 ENOPH1 MGAT4B NUCLEOLIN PNPLA8 RABL6 RPL7L1 TARS1 TCF25 TIMMDC1 XRCC5

Column: 41598_2023_30892_MOESM3_ESM.xlsx-GSE5281-Unnamed_1097
Caption: infection (Fig. 1a and Supplementary 1). Pathway Analysis of upregulated genes showed AGE-RAGE and p5**3**  Supplementary Information 3
Genes (11): AHCYL1 BRF2 CDC20 CLTC ISCU METAP1 NHP2 PNMA3 RASAL2 RMI2 XRCC2

Column: 41598_2023_30892_MOESM3_ESM.xlsx-GSE5281-Unnamed_1098
Caption: infection (Fig. 1a and Supplementary 1). Pathway Analysis of upregulated genes showed AGE-RAGE and p5**3**  Supplementary Information 3
Genes (13): ADAM9 ADO AGK APP ATP6V1A DPY19L4 METRN MYO9B RNF216 SNRPD2 TXNDC12 VPS26C WNK1

Column: 41598_2023_30892_MOESM3_ESM.xlsx-GSE5281-Unnamed_1099
Caption: infection (Fig. 1a and Supplementary 1). Pathway Analysis of upregulated genes showed AGE-RAGE and p5**3**  Supplementary Information 3
Genes (12): ACTL8 ATG5 BAG2 BAZ1A CARD8 DPAGT1 HERC1 ING4 PAF1 PWP2 SDCBP TXNDC15

Column: 41598_2023_30892_MOESM3_ESM.xlsx-GSE5281-Unnamed_1100
Caption: infection (Fig. 1a and Supplementary 1). Pathway Analysis of upregulated genes showed AGE-RAGE and p5**3**  Supplementary Information 3
Genes (12): BAZ1B CYB5D2 DBR1 MAN2A2 NACC1 NDE1 NUDT9 PEMT PHPT1 RIPOR3 SNRPD1 TIPARP

Column: 41598_2023_30892_MOESM3_ESM.xlsx-GSE5281-Unnamed_1101
Caption: infection (Fig. 1a and Supplementary 1). Pathway Analysis of upregulated genes showed AGE-RAGE and p5**3**  Supplementary Information 3
Genes (12): AGGF1 ANKRD28 CALM3 DCLRE1C ENSA EPC1 GLYR1 GTF2H1 MTERF4 PHF20L1 RIPOR1 ZDHHC3

Column: 41598_2023_30892_MOESM3_ESM.xlsx-GSE5281-Unnamed_1102
Caption: infection (Fig. 1a and Supplementary 1). Pathway Analysis of upregulated genes showed AGE-RAGE and p5**3**  Supplementary Information 3
Genes (12): ANKRD16 AP3S1 ATP6V1D CCAR1 CDC20B GLUL INTS7 KIAA1958 SNRPD3 TOR1A TTC9C WBP1L

Column: 41598_2023_30892_MOESM3_ESM.xlsx-GSE5281-Unnamed_1103
Caption: infection (Fig. 1a and Supplementary 1). Pathway Analysis of upregulated genes showed AGE-RAGE and p5**3**  Supplementary Information 3
Genes (12): ABHD2 ABT1 CYB5D1 GTF2H3 INTS6 PPARA RGS5 RITA1 SPA17 SRP19 ZC3H10 ZC3H14

Column: 41598_2023_30892_MOESM3_ESM.xlsx-GSE5281-Unnamed_1104
Caption: infection (Fig. 1a and Supplementary 1). Pathway Analysis of upregulated genes showed AGE-RAGE and p5**3**  Supplementary Information 3
Genes (13): ADAT2 ANKRD11 BTBD7 DHX29 ERGIC1 PPME1 SLC11A2 SMARCC1 SSR4 TBL2 UBE2L3 UBE3D ZC3H15

Column: 41598_2023_30892_MOESM3_ESM.xlsx-GSE5281-Unnamed_1105
Caption: infection (Fig. 1a and Supplementary 1). Pathway Analysis of upregulated genes showed AGE-RAGE and p5**3**  Supplementary Information 3
Genes (12): CALM1 CNOT4 EP300 GLO1 HSPA9 IFNGR1 INPP4A OGFOD1 PPARD SMARCC2 TM9SF2 UBXN2A

Column: 41598_2023_30892_MOESM3_ESM.xlsx-GSE5281-Unnamed_1106
Caption: infection (Fig. 1a and Supplementary 1). Pathway Analysis of upregulated genes showed AGE-RAGE and p5**3**  Supplementary Information 3
Genes (13): AK2 ALG5 ARHGAP1 CARHSP1 ERP44 INTS9 KIF21A PEBP1 RCAN1 RNF168 SMAD4 SNIP1 ZNF473

Column: 41598_2023_30892_MOESM3_ESM.xlsx-GSE5281-Unnamed_1107
Caption: infection (Fig. 1a and Supplementary 1). Pathway Analysis of upregulated genes showed AGE-RAGE and p5**3**  Supplementary Information 3
Genes (12): AFTPH AKR7A2 ALYREF BANF1 CNOT6 EZR KIAA0825 KRABD5 MORN1 OAT OSBPL11 TARS1

Column: 41598_2023_30892_MOESM3_ESM.xlsx-GSE5281-Unnamed_1108
Caption: infection (Fig. 1a and Supplementary 1). Pathway Analysis of upregulated genes showed AGE-RAGE and p5**3**  Supplementary Information 3
Genes (13): AARS1 CBLL1 CCNL1 CDK7 IFT122 IL6R LIN37 LSG1 MED17 MFSD11 PHETA1 SLC30A6 TRMT6

Column: 41598_2023_30892_MOESM3_ESM.xlsx-GSE5281-Unnamed_1109
Caption: infection (Fig. 1a and Supplementary 1). Pathway Analysis of upregulated genes showed AGE-RAGE and p5**3**  Supplementary Information 3
Genes (12): CDC40 ENOPH1 GTF2E1 INTS12 LAMTOR3 RHEB SEC62 SHQ1 SLC7A1 SMIM7 TBCB ZGPAT

Column: 41598_2023_30892_MOESM3_ESM.xlsx-GSE5281-Unnamed_1110
Caption: infection (Fig. 1a and Supplementary 1). Pathway Analysis of upregulated genes showed AGE-RAGE and p5**3**  Supplementary Information 3
Genes (13): ATAD3A BAG4 IMP3 LAMTOR5 MAFG MFN1 PCMTD1 PPA2 RNF166 SMAD5 SMIM8 TBC1D20 USPL1

Column: 41598_2023_30892_MOESM3_ESM.xlsx-GSE5281-Unnamed_1111
Caption: infection (Fig. 1a and Supplementary 1). Pathway Analysis of upregulated genes showed AGE-RAGE and p5**3**  Supplementary Information 3
Genes (12): ANKS6 CCDC90B CDC37 FKBP15 HNRNPUL1 IMP4 NLN PITRM1 SPHK2 TADA1 TMEM116 ZSWIM3

Column: 41598_2023_30892_MOESM3_ESM.xlsx-GSE5281-Unnamed_1112
Caption: infection (Fig. 1a and Supplementary 1). Pathway Analysis of upregulated genes showed AGE-RAGE and p5**3**  Supplementary Information 3
Genes (12): ABCD3 ABL1 CCDC124 CENPU FAM76A IARS1 PPIH PTDSS2 SF3B5 SLC39A10 THAP4 TMX2

Column: 41598_2023_30892_MOESM3_ESM.xlsx-GSE5281-Unnamed_1113
Caption: infection (Fig. 1a and Supplementary 1). Pathway Analysis of upregulated genes showed AGE-RAGE and p5**3**  Supplementary Information 3
Genes (13): ABHD13 BAZ1A BRCA1 CENPE CNOT8 GNPAT HNRNPUL2 INPP5F KCTD18 TSNARE1 USP39 WDTC1 ZNF593

Column: 41598_2023_30892_MOESM3_ESM.xlsx-GSE5281-Unnamed_1114
Caption: infection (Fig. 1a and Supplementary 1). Pathway Analysis of upregulated genes showed AGE-RAGE and p5**3**  Supplementary Information 3
Genes (13): ANKRD34A ASL BAZ1B EIF1B MAEA NUDT21 PHLPP1 PPIA RAD9B SLC38A12 SLC7A11 THAP6 TMX1

Column: 41598_2023_30892_MOESM3_ESM.xlsx-GSE5281-Unnamed_1115
Caption: infection (Fig. 1a and Supplementary 1). Pathway Analysis of upregulated genes showed AGE-RAGE and p5**3**  Supplementary Information 3
Genes (12): APMAP BTN2A2 CD2BP2 CENPF CTDP1 DIABLO EIF4G1 GGNBP2 MED26 SCAI TMEM109 WASL

Column: 41598_2023_30892_MOESM3_ESM.xlsx-GSE5281-Unnamed_1116
Caption: infection (Fig. 1a and Supplementary 1). Pathway Analysis of upregulated genes showed AGE-RAGE and p5**3**  Supplementary Information 3
Genes (11): BANP DDB1 DDX1 EPAS1 GEMIN8 MEN1 POLH RPL10 TAOK3 WFS1 WRAP53

Column: 41598_2023_30892_MOESM3_ESM.xlsx-GSE5281-Unnamed_1117
Caption: infection (Fig. 1a and Supplementary 1). Pathway Analysis of upregulated genes showed AGE-RAGE and p5**3**  Supplementary Information 3
Genes (13): BTN2A1 DHX15 EPB41 KLHL18 MED23 PREB PSTK SF3B6 SFT2D3 SLC35D4 SRPK2 TSR2 ZNF561
